Paper: PMC3908858
Source: Rummagene, which extracts columns of genes from supplementary tables. Genes are given as human symbols even where the study used another organism, and not in the table's order.

Column: pone.0078546.s018.xls-Sheet1-GIANT_Genes_columns_contain_all_genes_within_300_kb_of_the_32_confirmed_BMI_SNPs_that_were_examined_during_Giant_Consortium_candidate_pathway_analysis
Caption: the candidate pathway analysis performed by the GIANT Consortium and are novel pathway associations (**Table S9**)  (XLS)  Click here for additional data file
Genes (163): POLR1G ILRUN PEPD NEGR1 SPI1 TMEM18 KNOP1 CELF1 POLK FBXO46 C15orf61 TRA2B PPM1N IRF2BP1 PSMC3 TNNI3K FMNL3 MAP2K5 SNRPC RABEP2 SH2B1 PMAIP1 POMC MCRS1 FNBP4 HMGA1 CD19 BANK1 SEC16B CCDC9 RPL27A SMARCD1 CERS5 LGR4 DNMT3A CLIC4 OPA3 GPD1 KCTD15 RPGRIP1L RPS10-NUDT3 NDUFS3 PIAS1 ADCY3 TMBIM6 PTPMT1 PRPF40B NUDT3 RSPH6A ASIC1 NUP160 TFAP2B AP2S1 NCMAP DGKG IGF2BP2 MTIF3 QPCTL AQP6 ERICH3 RBL2 ATXN2L SAE1 FAIM2 LAT FAM180B DHX34 MTCH2 ANKDD1B ETV5 CADM2 NOVA2 GPRC5B SNRPD2 EML2 DMWD AQP5 SKOR1 PACSIN1 MC4R RACGAP1 SPN MEIS3 INAFM1 RPS10 MYBPC3 IQCH KCNH3 BCDIN3D LNX2 IRX3 RASL11A LRP1B SLC1A5 NFKB1 SMIM29 ATP2A1 SPDEF LIN7C GIPR NFATC2IP PRKD1 SLC39A8 TRIM66 FAM186B DMPK ERCC1 CERT1 AQP2 BDNF PPP1R13L TMEM160 NANOS2 KBTBD4 RAPSN PTBP2 POLR1D CHST8 GTF3A GPR139 GRM4 RCAN3 SGF29 FOSB CCDC61 RASAL2 TFAP2D NRXN3 POC5 NPAS1 RUNX3 SIX5 C5AR1 FOXA3 EIF3C ARHGAP35 SRRM1 FTO TUFM DNAJC27 C1QTNF4 MYPOP VASP RTN2 COX14 ZNF608 IQCK NCKAP5L DENND2B AGBL2 STK33 VPS35L SYMPK SULT1A1 FPGT-TNNI3K SPNS1 GPR4 MADD RPL21 SLC39A13 LINGO2 BBC3 AKTIP

Column: pone.0078546.s018.xls-Sheet1-Unnamed_2
Caption: the candidate pathway analysis performed by the GIANT Consortium and are novel pathway associations (**Table S9**)  (XLS)  Click here for additional data file
Genes (79): NRAS MAPK11 MAPK3 PLA2G12A LCP2 INPP5D MAP2K7 MS4A2 AKT1 PLA2G2C IL4 SOS2 GAB2 MAP2K3 FYN IL3 MAP2K6 PLA2G3 CSF2 PLA2G10 PIK3CA PLCG1 MAP2K2 PDK1 BTK SOS1 PLA2G2D RAC1 RAF1 FCER1A PIK3CD AKT3 MAP2K4 PLA2G12B PLA2G4B IL5 PLA2G2A PIK3R2 MAPK13 PLA2G4A VAV1 MAPK1 RAC3 MAPK12 LAT PIK3CB PIK3CG MAP2K1 PRKCD LYN GRB2 PLA2G1B PLA2G6 HRAS VAV3 AKT2 SYK MAPK10 JMJD7-PLA2G4B IL13 FCER1G PLA2G5 PLCG2 PIK3R5 PRKCE PLA2G2E MAPK9 MAPK14 MAPK8 PIK3R1 TNF RAC2 PRKCA KRAS PLA2G4E VAV2 PLA2G2F PRKCB PIK3R3

Column: pone.0078546.s018.xls-Sheet1-Unnamed_4
Caption: the candidate pathway analysis performed by the GIANT Consortium and are novel pathway associations (**Table S9**)  (XLS)  Click here for additional data file
Genes (102): IFNA10 MAP2K6 IKBKB MAPK14 CTSK CD86 NFKB1 IFNA6 IFNB1 TLR4 IFNAR1 MAPK3 MAP2K3 IKBKG TRAF3 LBP MAP2K1 IFNA8 JUN TLR7 IRF3 MAPK8 PIK3CB CHUK RELA LY96 STAT1 MAPK10 CD40 PIK3R2 IFNA14 IFNA17 AKT2 TLR3 IKBKE IRF5 IFNA21 PIK3R1 RIPK1 TLR2 NFKBIA MAPK11 MAP2K2 CXCL11 IL6 SPP1 TLR9 PIK3R3 MAP3K7 RAC1 MYD88 AKT1 TLR1 MAP2K4 IFNA7 CASP8 CCL4 IL12B MAPK13 TICAM1 AKT3 TNF CXCL8 MAPK12 MAPK1 CXCL10 PIK3CA IFNA13 TICAM2 IFNA2 MAP2K7 TRAF6 IFNA16 TBK1 FOS IRAK4 TLR8 PIK3CD IFNAR2 PIK3CG TAB2 MAP3K8 TLR5 TAB1 TOLLIP IL1B IFNA1 CD80 IL12A PIK3R5 CXCL9 IRAK1 CCL5 TIRAP CD14 MAPK9 IFNA4 TLR6 IRF7 CCL3 IFNA5 FADD

Column: pone.0078546.s018.xls-Sheet1-Unnamed_6
Caption: the candidate pathway analysis performed by the GIANT Consortium and are novel pathway associations (**Table S9**)  (XLS)  Click here for additional data file
Genes (32): TRAF3 MKNK2 RAP1A MAP2K1 CREB3 GRB2 BAD BRAF EEF2K RPS6KA1 DUSP9 CREB1 ARAF KLF6 SOS1 DUSP4 MAP2K2 NFKB1 KAT5 MKNK1 MAPK1 SOS2 ATF1 CREB5 MAP3K8 RPS6KA3 EIF4E SHC1 MOS DUSP6 MAPK3 RPS6KA2

Column: pone.0078546.s018.xls-Sheet1-Unnamed_8
Caption: the candidate pathway analysis performed by the GIANT Consortium and are novel pathway associations (**Table S9**)  (XLS)  Click here for additional data file
Genes (118): TCIRG1 DNASE2B PPT1 CTSW AP4E1 CTSD CTSC SLC11A1 IDUA GM2A ABCA2 CLTA PSAPL1 ATP6V0A1 CTSL CLN5 CTSG CLTCL1 IGF2R SGSH PPT2 AP1S1 ATP6V0B SUMF1 GYPA GGA2 LIPA AP4M1 NPC2 ATP6V0D1 CTSZ ARSG DNASE2 CTSV AP3S1 AP1B1 MANBA CLTB NEU1 AP1S2 CLN3 CTSO CLTC ATP6V1H AP1M1 LAMP1 ABCB9 CTSH PLA2G15 GGA1 SMPD1 MCOLN1 MAN2B1 SLC17A5 AP4S1 SORT1 GNPTG PSAP CTSK FUCA1 ATP6V0A2 GLB1 GBA1 LGMN ATP6V0D2 GNPTAB AGA ACP5 NPC1 LAMP2 HGSNAT LAPTM4A ARSB MFSD8 LAPTM4B ATP6V0C SCARB2 CTSE GUSB AP3S2 CTNS CTSS ACP2 AP3M2 CTSF GALNS GAA AP4B1 GLA AP3D1 AP1G1 AP3M1 AP3B1 ATP6V0A4 M6PR CD63 AP1M2 GALC GGA3 CTSB AP3B2 ARSA GNS ATP6AP1 HEXA CD164 ENTPD4 TPP1 CD68 HYAL1 LAMP3 SLC11A2 CTSA LAPTM5 IDS HEXB AP1S3 ASAH1

Column: pone.0078546.s018.xls-Sheet1-Unnamed_10
Caption: the candidate pathway analysis performed by the GIANT Consortium and are novel pathway associations (**Table S9**)  (XLS)  Click here for additional data file
Genes (48): PSMD5 PSMB8 PSMC2 AZIN1 PSMA3 OAZ2 ODC1 PSMD7 OAZ3 PSMB4 PSMB3 PSMA1 PSME4 PSMC4 PSMD3 PSMD1 PSMA5 PSMB1 PSMC3 PSMB9 PSMC1 PSMD6 OAZ1 PSMA8 PSMD9 PSME1 PSMD11 PSMF1 PSMA6 PSMD12 PSMB2 PSMD8 PSMA7 PSMA2 PSMD14 NQO1 PSMD13 PSMA4 PSMB6 PSMD10 PSME2 PSMC5 PSMB5 PSMD4 PSMD2 PSMB7 PSMB10 PSMC6

Column: pone.0078546.s018.xls-Sheet1-Unnamed_12
Caption: the candidate pathway analysis performed by the GIANT Consortium and are novel pathway associations (**Table S9**)  (XLS)  Click here for additional data file
Genes (45): PSMD9 PSMD14 PSMD5 PSMC1 PSMD12 PSME2 TP53 PSMA4 PSMC6 PSMA1 PSMD11 PSMC3 PSMC5 PSMD4 PSMB3 COP1 PSMB2 PSMA5 PSMD2 PSMB4 PSMD13 PSMB8 PSMC2 PSME1 PSMB10 PSMD6 PSMB6 PSMA3 PSMD1 PSMD7 PSMF1 PSMB5 PSMD10 PSMA6 PSMA2 ATM PSME3 UBB PSMA7 PSMD3 PSMD8 PSMB1 PSMB7 MDM2 PSMB9
